Paper: PMC8329961
Source: Rummagene, which extracts columns of genes from supplementary tables. Genes are given as human symbols even where the study used another organism, and not in the table's order.

Column: fgene-12-653725.nxml--Gene
Caption: quantitative PCR (RT-qPCR) was performed for detecting gene expressions using the primers described below (**Table 1**)  The genes and primers used for qRT-PCR experimentsKRT5KRT14CALM3PTCD1DAB2SOD2Actin
Genes (6): DAB2, KRT5, PTCD1, CALM3, KRT14, SOD2
